Paper: PMC13605140
Source: Rummagene, which extracts columns of genes from supplementary tables. Genes are given as human symbols even where the study used another organism, and not in the table's order.

Column: v1.xml-Table_3-Gene
Genes (25): ADAMDEC1, ANXA10, BMP15, C1QTNF8, CCL1, CCL18, CCL7, COL11A1, COL9A1, DMP1, IL13, ITIH6, ITLN1, KERA, LGALS7, MMP12, MMP3, MUCL1, NELL1, PRSS1, S100A11, SERPINA6, TNFSF11, WNT4, ZPLD1

Column: v1.xml-Table_4-Gene
Genes (20): ADAM29, CCN3, CELA2B, CLEC12B, CLEC14A, CLEC9A, COL6A6, CPAMD8, FGL1, HYAL2, IL17A, INHBA, LAMB4, LEFTY2, MMP8, NTNG1, REG4, RSPO1, SEMA3G, TIMP3
